Paper: PMC10113561
Source: Rummagene, which extracts columns of genes from supplementary tables. Genes are given as human symbols even where the study used another organism, and not in the table's order.

Column: DataSheet_1.xls-A_Human_MitoCarta3_0-Symbol
Caption: The original contributions presented in the study are included in the article/ **Supplementary Material**  Click here for additional data file
Genes (809): PRDX5, SPR, ALDH1L1, ACSM1, DNAJA3, KYAT3, OXNAD1, MARCHF5, VDAC3, SHMT2, ATP5F1A, ACSL1, GARS1, IARS2, MRPL54, HEBP1, NDUFS5, TMEM11, ACSF3, SELENOO, DHTKD1, RMDN1, TIMM13, COX20, BOLA1, COX4I1, MRRF, TTC19, NMNAT3, HSDL1, NDUFAF2, TOMM7, ATP5MK, AFG1L, ACSS1, MRPL19, ABAT, TK2, MT-CO2, SFXN1, ALKBH7, SFXN3, NDUFAF1, POLRMT, IDH3B, PTRH1, PTPMT1, MRPL34, HIGD1A, SLIRP, MAOA, QDPR, ACAD9, FTH1, GHITM, MICOS10, ACAD11, PTGES2, UQCR11, MRPL43, CRAT, PMPCA, GATD3, IDH3G, SLC25A20, BCKDK, AGK, COA3, MFF, COX5A, MRPL47, VPS13D, NME3, CPT1A, GLRX2, NDUFA3, PYCR1, GSTZ1, GLDC, ATP5IF1, PDK1, SDHA, COQ5, MIMS2, MRPS23, MTRES1, ATP5F1B, MT-CO3, SSBP1, SLC25A22, MDH2, POLQ, DNAJC30, TMEM126A, DLST, CISD3, TRNT1, PGS1, SLC25A11, MRPS28, CHCHD4, TST, HINT1, MMAB, MRPL23, ATP5PB, ABCB6, HSPE1, DNAJC15, MT-ATP8, ACAD10, COX7A1, PDP1, ETHE1, MAIP1, TIMM17A, ENDOG, SDHAF2, FECH, MSRB2, DMAC2L, MPC1, UQCRB, ARMC10, GADD45GIP1, NIPSNAP1, NARS2, PNPO, PTRH2, UQCRC1, MGST1, PEX11B, BCL2L13, NDUFS2, PTGR3, KGD4, CMC1, PHB2, THEM4, PRELID3A, AK3, MRPS27, PNPT1, SLC25A25, DECR1, SLC25A16, AKR7A2, COX15, COXFA4, MRPL14, OXA1L, PDK4, MRPS2, PISD, NUBPL, PRXL2A, COQ6, BAX, NUDT13, UQCR10, CPT1B, PDE2A, ATP5PF, MRPL21, HIGD2A, VDAC2, MFN2, AGPAT5, TIMM10B, MTARC1, PARK7, ADCK5, ECHDC2, FXN, NUDT9, HMGCL, NDUFS6, NUDT2, MRPL15, SPRYD4, DLD, CCDC90B, MRPL11, FH, MRPL58, RHOT1, NT5DC3, GLS, MFN1, COMTD1, ETFDH, PRDX3, NDUFS7, GUK1, COX7C, COQ8A, ALDH7A1, ECHDC3, CPOX, ME3, MRPL17, ABCB7, TMEM186, MRPL53, PPOX, NT5DC2, DHODH, SND1, MRM2, MIGA1, TOMM70, DDX28, MCCC2, MRPL46, SUPV3L1, NDUFS8, ABHD10, MIMS1, SLC25A36, MRPL44, TMEM70, DGLUCY, TMEM177, PCCB, L2HGDH, C1QBP, THNSL1, VARS2, PYURF, ECHDC1, MMAA, FAM162A, DIABLO, CYCS, MRPL4, SPG7, LONP1, HCCS, MARS2, NDUFAF7, NDUFS4, SLC25A33, LYPLA1, CYC1, OCIAD1, MRPL9, STOML2, HINT2, HARS2, CHDH, ISCA1, TSTD3P, MIX23, SDHC, RAB24, CS, MT-CYB, NIT2, HSCB, SUCLA2, PARL, POLG, HIBCH, TOMM22, BAK1, HADHB, MRPS24, GSTK1, PCCA, LYPLAL1, PET117, RDH13, LAP3, MRPS7, HINT3, GDAP1, TRAP1, GATB, RHOT2, C8orf82, IMMP2L, BCAT2, ACADVL, NADK2, HTATIP2, NDUFA2, COX7B, MALSU1, MTFR1L, VWA8, MRPL41, MRPL55, PDF, TIMM29, TOMM20, MRPL48, MTHFS, OCIAD2, HIBADH, GLRX5, MRPL50, MRPL20, GFM1, CA5B, FIS1, IDH2, MTIF2, ALDH18A1, COQ10B, PTCD3, GLUD1, CKMT1A, MRPS18B, MRPS21, TMEM143, ALDH1L2, HDHD5, SDR39U1, MRPL10, LDHB, SARDH, MCEE, HADHA, ACP6, TDRKH, NIPSNAP3B, HMGCS2, PPTC7, AASS, GRHPR, MRPS11, MRPL39, ATP5PO, RIDA, COASY, IDI1, NDUFV1, CHCHD1, TOMM40L, ACADS, MAOB, UQCRH, SFXN4, SIRT3, TXNRD2, MTX2, MT-CO1, ABCB10, MRPL1, MRPL22, ACAD8, MT-ND1, CKMT2, NLN, OSBPL1A, NUDT8, LYRM4, TSPO, ETFA, HDHD3, ATPAF1, SMDT1, MMUT, DLAT, NDUFB2, NDUFAF5, MRPS33, TAMM41, MRPL3, PDE12, NDUFV3, GFER, TMEM126B, MRPL28, PRDX2, MTCH2, APOOL, MIGA2, NDUFA12, MRPS22, SLC30A9, MECR, ALDH2, ATP5F1E, COX7A2, ARF5, PDK3, AHCYL1, TOMM5, ACOT13, PDHB, NDUFB7, MRPS12, DHX30, HSPD1, ETFB, EXD2, IVD, DNAJC19, PRORP, MRPS18C, COX11, SFXN5, LDHAL6B, ATP5MG, PDHX, FMC1, SCO2, ACO2, NDUFB4, LACTB, IDE, SLC25A51, MRPL12, SLC25A21, TIMM44, NDUFA8, BCKDHA, ISCA2, GSR, QRSL1, MOCS1, CLPB, PTCD1, IBA57, HSD17B8, MT-ND4, CMC2, TIMM9, MPC2, MRPL2, LYRM7, SLC25A30, LYRM1, GLOD4, CPS1, MCAT, SERAC1, KARS1, OPA1, OTC, TMEM14C, HSD17B10, NDUFB5, MRPL33, ANTKMT, TIMM21, MGST3, DBI, MRM1, NDUFAB1, PPA2, CRYZ, COA7, SYNJ2BP, SURF1, ATP5F1C, SLC25A27, ATAD3A, C6orf136, SUCLG1, DTYMK, CHCHD3, OGDH, MRPL51, DMAC2, ACLY, NDUFC2, TIMM10, FUNDC2, UQCC4, LIPT2, OPA3, PCK2, ALDH3A2, FKBP8, SLC25A13, ATP5F1D, SLC25A23, BCS1L, LYRM9, MTX1, BPHL, PRODH, AARS2, DHRS4, ACAA2, MRPS6, NDUFA1, ACACA, AKR1B10, MAVS, MCU, SAMM50, NLRX1, OAT, MRPL27, COX6C, SLC25A31, ALDH4A1, ELAC2, YARS2, TMEM65, AKAP1, NDUFA13, ARL2, SMIM8, NDUFA6, CAT, ACADSB, GPAM, SLC25A40, MRPL18, C5orf63, SDHD, PCBD2, SDHAF1, MRS2, ATP5MF, DBT, COX6B1, FLAD1, ALDH6A1, SCP2, C15orf61, PRDX6, TIMM50, ACSF2, SLC25A15, TUFM, DCAKD, COQ4, ECI1, MT-ND5, PDHA1, SLC25A26, DNM1L, MLYCD, CLPX, NDUFB3, MT-ND2, SLC25A14, MRPS30, MICU1, DGUOK, ISCU, SUCLG2, PXMP2, MRPS35, MRPS15, MRPS14, HSPA9, RARS2, SEPTIN4, MRPS16, TACO1, AK2, FAHD1, GATC, PLGRKT, MRPS31, CCDC51, ATP5PD, NT5M, MRPL16, PAM16, MSRA, COX6A1, MT-ATP6, NFU1, MCCC1, RMDN3, RFK, MACROD1, PC, DCXR, TFAM, ECH1, FDX2, PGAM5, SDHB, FUNDC1, ACOT7, MTHFD2L, SLC25A12, MRPL38, AFG3L2, CMPK2, PHB1, MRPL45, SLC25A4, COX7A2L, FASN, SLC25A35, NIPSNAP3A, MRPL13, SOD1, TIMMDC1, NIT1, PUSL1, FDXR, ACACB, NDUFA11, SLC25A5, SIRT5, BNIP3, PITRM1, RTN4IP1, PNKD, MRPS9, ACADL, TIMM8B, ACOT2, ECHS1, SCO1, UQCRQ, DARS2, NDUFA7, ACSL6, MPV17L, WARS2, TIMM22, NDUFS1, NDUFS3, FASTKD4, CYB5R3, FDX1, MRPS17, NDUFB6, VDAC1, EHHADH, CYB5B, ATAD1, COX4I2, ATP5MJ, COQ9, GPX1, MRPL57, ACADM, MPV17, NDUFV2, SLC25A46, CISD1, POLDIP2, OXR1, ALDH5A1, COQ10A, GUF1, ECSIT, SLC25A10, PLPBP, DNLZ, BDH1, NIPSNAP2, DUT, PDPR, CHCHD6, REXO2, SLC25A19, GATM, COQ7, MRPS26, SMIM20, MTHFD1L, LIAS, SLC25A1, NDUFAF4, TOMM6, ME2, CBR4, NNT, TIMM23, COX5B, NFS1, ABHD11, MTERF2, ABCB8, DNAJC11, UCP3, HSDL2, TOMM40, GCAT, PYCR2, UQCC1, BCL2L1, MTHFD2, SUOX, AK4, ALDH9A1, MTX3, TIMM8A, ACAT1, MTARC2, IMMT, NBR1, MTFP1, COQ3, ATPAF2, PREPL, COA6, TARS2, NAXE, DAP3, MRPS10, HADH, BOLA3, GRPEL1, HTRA2, MTRFR, FAHD2A, ABCA9, LETM1, CARS2, PPIF, MCUR1, GPT2, CPT2, NDUFAF3, LETMD1, YME1L1, ROMO1, GPX4, TFB1M, PNPLA8, LARS2, NDUFB10, MRPL30, TIMCC, UQCRFS1, MRPS5, RMND1, MTO1, CBR3, GFM2, TXN2, ETFRF1, MRPL32, ATP5ME, CCDC127, MRPL52, TSFM, DHRS1, SQOR, UQCC2, ECI2, HAGH, MT-ND3, BCKDHB, ACOT9, FHIT, DMGDH, NDUFA10, NDUFA9, NAXD, CLPP, GLS2, NDUFB8, MTPAP, GLYAT, NDUFB11, CHCHD7, GCSH, MRPL24, PDK2, SLC25A42, SLC25A18, OXCT1, SOD2, SLC25A3, IDH3A, TIMM17B, MRPL49, GPD2, ADCK1, MRPL40, MRPS25, RDH14, EXOG, AIFM1, MPST, PPM1K, AMT, MICU3, DHRS7B, MTCH1, PMPCB, MIPEP, NDUFB9, COX14, AUH, MRPS18A, MRPS34, XPNPEP3, ISOC2, GCDH, PRDX4, UQCRC2, GOT2, PET100, CLYBL, PRKACA, OGDHL, DMAC1, NIF3L1, APOO, MICOS13, NDUFA5, LRPPRC, ALDH1B1

Column: DataSheet_1.xls-A_Human_MitoCarta3_0-EnsemblGeneID_mapping_version_20200130
Caption: The original contributions presented in the study are included in the article/ **Supplementary Material**  Click here for additional data file
Genes (754): HADHB, MRPL11, TOMM6, COQ6, SPG7, CLPX, MRPL30, TIMM44, QRSL1, COX7C, NDUFS6, LDHAL6B, CISD1, MTFR1L, MRPL47, OXCT1, BOLA1, MRPL22, MIGA2, AHCYL1, TOMM7, MTPAP, MRPL10, UQCRQ, FH, VDAC1, CAT, PHB1, ACADSB, CHCHD1, MRPS10, NDUFB8, TOMM40L, NDUFA2, IDH2, HAGH, CKMT2, COX7B, SDHAF2, GLDC, CCDC127, MICOS10, MIMS1, ALDH7A1, BCS1L, FASN, AFG3L2, COQ9, LDHB, MARCHF5, TOMM40, ATP5MK, RHOT2, NDUFA9, DNAJC19, MRPL38, DMGDH, FAHD2A, LAP3, SMIM8, ACSS1, ACADVL, SPRYD4, ATAD3A, NDUFAF3, SDHC, CPT2, MRPL12, PLGRKT, GCDH, POLQ, DGUOK, BCKDHB, RMDN1, PDPR, MTX1, HINT3, MTX3, TIMM8A, CHDH, CBR3, ADCK1, MTRES1, PCBD2, NDUFB9, SLC25A40, MRPL2, SDHD, HIGD2A, AUH, PRELID3A, TK2, MMUT, CMC1, DNM1L, AKR7A2, PET100, EHHADH, FLAD1, NDUFB11, COQ5, MMAA, PRDX6, MRPL52, PDK2, ACSF3, ACSL1, CCDC51, TMEM65, HDHD3, MTX2, GLRX5, MRPL21, NDUFV2, ETFDH, OAT, LACTB, UQCR10, RMDN3, PPM1K, MRPS33, PYCR2, MIGA1, NADK2, ACACB, TDRKH, NIT2, YARS2, ALDH9A1, DHODH, OGDHL, MRPL33, TMEM126B, GADD45GIP1, TIMM10B, NDUFA11, ISOC2, OPA1, DBI, TIMM21, COX5B, CS, ECHS1, COQ10A, HTATIP2, L2HGDH, ALDH1L2, PTGES2, GLRX2, MTHFS, GSTZ1, AFG1L, PREPL, DIABLO, ECI1, SLC25A30, SLC25A33, PEX11B, GUF1, GPD2, ATPAF1, NDUFC2, PMPCA, ATP5F1A, MFN1, SAMM50, ISCA1, BAX, CPS1, PDF, OCIAD2, NDUFV3, SLC25A14, UQCRC2, COQ8A, CBR4, PRXL2A, DDX28, NT5DC3, COX5A, HSCB, ATP5PF, SLC30A9, MOCS1, MRPL39, ACSF2, UQCRC1, MRPL14, MRPS6, MRM2, PTCD1, THNSL1, COX15, MTARC2, NNT, NME3, UQCC2, DNLZ, HSPD1, ETFA, ATP5F1C, SUCLA2, TMEM70, CHCHD6, MRPS34, GCAT, VDAC3, PNPO, MRPL3, NDUFB5, PET117, PDK1, MRPS15, MRPL48, ABHD11, MRPS31, NIPSNAP3A, LYPLA1, PTGR3, MTFP1, PYURF, MTO1, MCU, NDUFB3, SLC25A3, SHMT2, PCCA, UQCC1, MTIF2, MFF, MDH2, POLRMT, MRPS35, MLYCD, ECHDC2, MRPL49, COQ4, ACO2, SDR39U1, ALDH18A1, SFXN3, SDHA, SLC25A21, ATP5PB, TARS2, TIMM9, ABCA9, TIMM13, IBA57, SELENOO, MRPS24, SUOX, SUPV3L1, ACSL6, NUDT2, SDHB, HSPA9, MRPS18C, RAB24, IMMT, NUBPL, DCXR, ETFB, ACSM1, BCAT2, IMMP2L, COX4I1, ISCA2, VPS13D, MRPL4, COXFA4, LYRM1, ARL2, MRPS17, MRPL20, NUDT8, GFM2, ATP5F1B, MTERF2, SMIM20, GDAP1, GUK1, NLN, MPC2, DHTKD1, MIPEP, MAIP1, CRAT, MRPL1, RTN4IP1, MRPS9, PHB2, DECR1, BNIP3, DCAKD, MRPL24, ALDH1B1, IDE, ACOT13, COQ10B, ALDH5A1, AKAP1, CMC2, SUCLG1, IVD, PRDX4, MTHFD2L, PGAM5, GFER, PRDX2, MTHFD2, OSBPL1A, MMAB, GPX1, NUDT9, NIPSNAP1, GHITM, MECR, COX6B1, ACADS, GATM, FASTKD4, ATP5F1E, SCP2, MTCH1, ACADM, GRHPR, COX20, PPA2, MSRB2, GLYAT, XPNPEP3, TXNRD2, HSD17B10, ACLY, ACAD9, TIMM23, CLYBL, MRPL18, MALSU1, MAOA, MPC1, SLC25A42, PDE2A, OTC, UCP3, MGST3, CYB5R3, PRORP, TXN2, MRPS30, SLC25A1, NT5DC2, NAXE, CCDC90B, COX6A1, NDUFAF4, ATP5PO, CHCHD3, OCIAD1, GPT2, MFN2, HEBP1, ACP6, AK4, GLUD1, DUT, FUNDC2, MRPL55, MRPL9, TSPO, COX7A2, MRPL46, DMAC2L, CPOX, CLPP, IDI1, COQ7, MCAT, NDUFA7, PGS1, NLRX1, GSR, ATP5MJ, C5orf63, AASS, MRPS22, ATP5PD, PNPT1, MRPS25, IARS2, DHRS7B, PC, ACAD8, OGDH, PDHA1, ALDH1L1, SQOR, COQ3, SLC25A46, NDUFAF5, GLS, MRPL57, DBT, AK2, THEM4, CARS2, LYPLAL1, NIT1, MTARC1, POLDIP2, SLC25A10, NDUFB4, HINT2, SERAC1, MRPL27, MAVS, PLPBP, EXD2, SLC25A4, DMAC1, MCEE, PYCR1, LRPPRC, NUDT13, PTCD3, ABCB8, MRPS16, MRS2, MCCC1, CHCHD4, SEPTIN4, SLC25A51, IDH3A, GCSH, ATP5MG, HIBADH, SLC25A13, OXNAD1, HMGCL, PDK3, MIMS2, PPTC7, MACROD1, MAOB, LETMD1, SLC25A5, REXO2, MRPL34, GPAM, PRDX5, PDP1, SLC25A22, NDUFAF7, MRRF, CYB5B, FIS1, ISCU, RHOT1, HCCS, IDH3B, ATP5ME, KARS1, C15orf61, MRPL44, ACADL, UQCRB, SLC25A16, AARS2, TMEM177, SPR, AIFM1, BCL2L13, CYC1, ACAA2, LIAS, FDXR, NDUFAB1, CLPB, MRPL40, MRPL15, MRPL43, MRPS21, DTYMK, DMAC2, BPHL, SLC25A36, ACOT2, TIMM29, NDUFA10, SLIRP, NDUFAF1, COX6C, DLAT, MRPL19, C1QBP, DGLUCY, MRPL13, RDH14, DLD, NT5M, NDUFS8, MGST1, IDH3G, GOT2, UQCRFS1, SFXN4, ETHE1, MICOS13, TOMM5, ATPAF2, CPT1B, TIMM8B, LYRM9, COASY, DAP3, MRPL41, TACO1, HTRA2, SLC25A35, ACAT1, SLC25A11, PTRH2, OPA3, DNAJC30, OXA1L, MPV17, HSDL1, CPT1A, FXN, SCO1, SCO2, PRDX3, MARS2, MRPS27, ROMO1, TTC19, NAXD, WARS2, HIBCH, PNKD, SFXN5, MRPL50, CA5B, NARS2, TIMMDC1, CYCS, ACAD10, PUSL1, MTHFD1L, CRYZ, LONP1, COX14, ABAT, MRPS5, RIDA, ANTKMT, NDUFA8, NDUFA13, ABCB10, TMEM186, MIX23, HADHA, ABCB6, TUFM, TOMM22, HARS2, SFXN1, TOMM20, TIMM17B, PARK7, MRPL54, NDUFV1, HADH, SOD1, LYRM4, NDUFS5, GATD3, DARS2, HINT1, NDUFS2, HSPE1, DNAJC15, ME3, ALKBH7, SLC25A20, ACOT9, GPX4, DHX30, ETFRF1, ABHD10, MRPS18A, STOML2, NDUFAF2, NDUFB10, TFB1M, ALDH6A1, TMEM143, BOLA3, COX7A2L, MRPL16, NDUFB7, MRPL58, POLG, VWA8, ELAC2, PNPLA8, SLC25A18, COX4I2, RMND1, PRODH, ATP5MF, HIGD1A, NIF3L1, UQCRH, AK3, SLC25A12, SUCLG2, MRPS23, TFAM, DLST, SLC25A25, FAM162A, PDHX, ARF5, LARS2, FKBP8, GFM1, PDHB, NDUFA12, MPST, PISD, CHCHD7, MRPS28, MRPS2, PCCB, AKR1B10, SLC25A27, SYNJ2BP, NMNAT3, SDHAF1, HDHD5, PPIF, LYRM7, RARS2, ECHDC1, MRPL53, HSDL2, BCL2L1, ALDH3A2, BCKDHA, TSFM, PDE12, FTH1, GARS1, MICU3, NIPSNAP2, COA3, COA7, ECI2, MRPS26, SLC25A23, LETM1, ECHDC3, SLC25A15, ENDOG, PMPCB, PTRH1, SLC25A31, ECSIT, LIPT2, FDX1, GSTK1, FHIT, HMGCS2, PXMP2, MCUR1, NDUFB6, MRPL51, SARDH, MRPL32, ATP5F1D, AMT, BAK1, YME1L1, MRPS11, GLOD4, TOMM70, NDUFA1, QDPR, MICU1, OXR1, RFK, SIRT5, SLC25A19, SIRT3, MRPL17, FUNDC1, MTRFR, FECH, APOOL, ALDH2, TRNT1, EXOG, NDUFA5, COX11, ACAD11, UQCC4, PDK4, C8orf82, NIPSNAP3B, VDAC2, ALDH4A1, BCKDK, APOO, SND1, TSTD3P, PITRM1, NFU1, MRPS14, CKMT1A, PPOX, COA6, GATC, TIMM17A, TIMCC, ACOT7, COX7A1, ABCB7, MRPL28, GLS2, GRPEL1, FMC1, NDUFS7, TIMM10, NDUFB2, TMEM11, FDX2, TRAP1, COMTD1, NDUFS4, KYAT3, NFS1, FAHD1, TIMM50, NBR1, TST, UQCR11, GATB, ME2, TMEM126A, MRPS7, DNAJC11, CMPK2
